Paper: PMC12766193
Source: Rummagene, which extracts columns of genes from supplementary tables. Genes are given as human symbols even where the study used another organism, and not in the table's order.

Column: mmc1.docx-2-Gene
Genes (12): CDKN2A GPNMB H2AX FAS CXCL10 CCL2 ICAM1 GLB1 CXCL9 CCL3 GATA4 TP53
